Paper: PMC11759585
Gene lists read by software from the paper's tables and supplementary files (Rummagene). Names were converted to human gene symbols, whatever the organism studied; row order is not kept.

Column: ijmm-55-03-05487.nxml-Table_I-Target_mRNAs
Genes (11): ACSL5, GCLC, GLS, GLUL, HK2, PDHX, PIK3CA, SLC1A5, SLC2A1, SLC2A3, TCEAL1
